Paper: PMC12515645
Gene lists read by software from the paper's tables and supplementary files (Rummagene). Names were converted to human gene symbols, whatever the organism studied; row order is not kept.

Column: fendo-16-1663353.nxml-Table_2-Hepatokine
Genes (7): ANGPTL3, ANGPTL4, ANGPTL6, FGF19, FGF21, HGF, LECT2
